Paper: PMC10546344
Gene lists read by software from the paper's tables and supplementary files (Rummagene). Names were converted to human gene symbols, whatever the organism studied; row order is not kept.

Column: Table_1.XLSX-Sheet1-Gene_Symbol
Caption: Click here for additional data file
Genes (164): ACOX1, IQGAP3, FSD1, GRB10, YTHDC2, BICD2, TUBGCP4, DDX54, NOC3L, EXOSC5, FKBP3, RPL14, GAK, SYNJ1, DYNC2H1, IFT25, DLC1, PAM, EEF2K, RACGAP1, ABCA3, B3GAT3, LOX, TMA7, CSF1, STUB1, MRPL38, PRDX5, CCDC88A, IGFBP4, RPL24, HELZ2, CASP7, UBFD1, RNPS1, PODXL, SMAP1, CRIM1, NUDT2, UBR2, PPA2, UNC119B, AFF4, SAMD4B, RBM33, LMCD1, SPPL2A, FPGS, TMEM41A, WRAP53, WDR7, C5orf24, CAPZB, CCDC80, LXN, MCTS1, HK1, TBC1D23, EFEMP1, LOXL2, CD109, STMN1, TOP3A, MME, JPT2, XPO6, MMGT1, RSL1D1, UBE2E3, IPO8, AGRN, HSPG2, STING1, ALAS1, LSM1, HTRA1, RXRB, MLKL, ADGRE5, HHIP, FTSJ3, IFIT2, TUT7, TSC22D2, NTPCR, TREX1, GYG1, BSDC1, FBXL8, PHKB, PIGK, LYRM7, CBFB, NELFA, MACF1, HP1BP3, MT2A, FN1, GABARAP, SCFD2, CENPB, TCEAL4, KTI12, ITSN2, TFPI, H1-10, TBCE, NAGPA, FBN1, ALCAM, IFIT3, TRADD, H1-0, TNFRSF10B, UBAP2, MRPL45, RAD51C, WDR47, GCAT, GOLGA4, ABHD14A-ACY1, WASHC3, ASCC2, PXDN, CTU1, RIOK2, NID2, SDC4, BTN2A1, ARID2, ADGRG6, ANKRD28, APOOL, CCN2, PCLAF, INTS11, GUF1, GOLM2, PI4K2A, TRIQK, DCTN2, TNFAIP2, MRPL18, ACTL6A, SPAST, COL12A1, PSMB9, ZNF185, RAB23, CPEB4, ZZEF1, GPALPP1, CBL, NT5C3A, HSPA9, EIF4E, VAT1, TGFBI, MECP2, LAMA5, FBXO30, AIDA, IRF1, RBMS2

Column: Table_6.XLSX-Sheet1-Gene_Symbol
Caption: Click here for additional data file
Genes (78): SOX10, SOX17, TP53, NR3C1, E2F6, GATA3, TP63, PPARG, REL, KLF5, RUNX1, FOXD1, SPIB, HINFP, USF1, EN1, ELK4, ELK1, HNF1B, MEF2A, SREBF1, PRDM1, RUNX2, E2F4, SOX5, JUND, ESR2, RELA, BRCA1, NKX3-2, NR2F1, NFKB1, FOXF2, SREBF2, NRF1, PRRX2, TEAD1, ZNF354C, PAX2, NFYA, SRF, POU2F2, CREB1, NFYB, FOS, NR4A2, ARNT, ELF5, USF2, PDX1, HNF4A, STAT3, NOBOX, YY1, CEBPB, IRF2, TFAP2A, FEV, JUN, FOXI1, KLF4, NFIC, MAX, ESR1, SP1, HOXA5, TFAP2C, FOXA1, NFATC2, FOXL1, FOXC1, ESRRB, EGR1, ARID3A, NKX2-5, GATA2, STAT1, E2F1

Column: fmicb-14-1254342.nxml--Endothelial_protein
Caption: 5 high-confidence proteins with significant differences in phosphorylation between VTP and IEC treatment groups (**Table 1**)  Phosphorylation post-translational modifications observed in BECs exposed to T. pallidum for 5 hMARCKSHSP90AB1NCK1SPAG1LARP1
Genes (5): MARCKS, SPAG1, HSP90AB1, LARP1, NCK1
